Gene lists read by software from the paper's tables and supplementary files (Rummagene). Names were converted to human gene symbols, whatever the organism studied; row order is not kept.

Genes (108): AGT, ALDH9A1, ANXA1, ANXA4, AOPEP, ARFIP1, ARL14EP, CCDC127, CCDC198, CD300A, CDIPT, CENPQ, CERS3, CFAP20DC, CFAP36, CFAP99, CGAS, CGRRF1, CHRM3, CLK3, CMAS, COLEC10, CPE, CPNE3, CPXM1, CTPS1, DAGLA, DGKB, DNAAF3, ECHDC1, ENTPD4, FAXDC2, FBXW12, FOSL1, GALK2, GPNMB, GPR180, GRK6, HAPLN1, IFNGR1, INA, IP6K3, IVD, KANK2, KATNAL1, KCNA10, KCTD21, KHNYN, KRT77, KYAT3, MATCAP2, MFF, MRPS23, MTERF1, NNT, NUP35, OLR1, OR5D3, OR8S1, OSBP2, PAG1, PAX5, PCOLCE2, PIGS, PLVAP, PNMA2, PRDM5, PRKCSH, PRRT4, PRXL2A, QSOX1, RANBP10, RMP64, RPL3L, SART1, SLC13A3, SLC22A13, SLC6A4, SMYD5, SOBP, SRSF7, SS18, SSTR2, STK39, TAS2R7, TEX47, TMEM25, TOB1, TONSL, TOX, TRIM25, TRIT1, TSLIG1, TSSK4, TTC23L, U2AF1L4, UGT1A6, USH1C, VGLL3, WARS2, WEE1, WSB1, YME1L1, ZNF133, ZNF319, ZNF660, ZNF70, ZUP1
Column: EMS193513-supplement-DataS2.xlsx-Sheet1-Gene_Name; EMS193513-supplement-DataS3.xlsx-Annotations-Gene_Name; EMS193513-supplement-DataS3.xlsx-MGI_GO_MP_Databases-Gene_Name

Genes (5): FGF5, KRT71, MC1R, MFSD12, MLPH
Column: EMS193513-supplement-DataS4.xlsx-Sheet1-Gene_Name

Paper: PMC7615573
